Paper: PMC11363433
Gene lists read by software from the paper's tables and supplementary files (Rummagene). Names were converted to human gene symbols, whatever the organism studied; row order is not kept.

Column: 12903_2024_4772_MOESM1_ESM.docx-1-Items; 12903_2024_4772_MOESM1_ESM.docx-7-Items
Genes (5): KRT5 KRT7 KRT3 KRT4 KRT1
